Paper: PMC12674341
Source: Rummagene, which extracts columns of genes from supplementary tables. Genes are given as human symbols even where the study used another organism, and not in the table's order.

Column: LABT_36_2516688.nxml-Table_2-Unnamed_8
Genes (11): CXCL10 BMP2K HNRNPDL CCDC158 CFAP299 USO1 SCD5 TMPRSS11D ADAMTS3 SHROOM3 RASGEF1B

Column: LABT_36_2516688.nxml-Table_3-Gene
Genes (5): PDZRN4 CNTN1 CPNE8 MUC19 ADAMTS20

Column: LABT_A_2516688_SM6883.docx-2-Gene
Genes (6): NUP54 EPHA5 MAPK10 ANTXR2 ARHGAP24 RASGEF1B

Column: LABT_A_2516688_SM6882.docx-0-Gene
Genes (53): RND1 LRRK2 SLC38A9 FBP2 DRC2 CNTN1 DCK CXCL13 NPFFR2 ANTXR2 EPHA5 ADCY6 SLC2A13 CDS1 CCNG2 CCDC158 RASGEF1B MUC19 TBK1 HNRNPDL SNTG2 PDZRN4 MRPL1 FBP1 BMP2K NAA11 NKX6-1 EMB SLC4A4 GC TBC1D30 FRAS1 CPNE8 TMPRSS11D ADAMTS3 CXCL10 GK2 SHROOM3 CFAP299 ADAMTS20 SRGAP1 SCD5 CCNI CACNB3 USO1 CTSL WAPL NUP54 ARHGAP24 AVPR1A CCNT1 TMEM150C MAPK10
